Gene lists read by software from the paper's tables and supplementary files (Rummagene). Names were converted to human gene symbols, whatever the organism studied; row order is not kept.

Genes (833): ABCC9 ABHD17A ABR ACP4 ACTA1 ADAM33 ADAMTS13 ADAMTS20 ADAMTS5 ADAMTSL3 ADCY1 ADCY4 ADGRA2 ADGRB1 ADGRD2 ADGRG1 ADIRF ADM ADORA2A ADPRHL1 ADRA1A ADRA2A AGAP2 AGAP3 AJM1 AJUBA AKAP8 ALDH1A3 ALKAL2 ALOX12 ALX1 ALX3 ALX4 AMIGO3 AMN AMPD3 ANK1 ANKRD30A ANKRD30BL ANKRD33B ANKRD63 ANKRD65 ANXA2R APBB1IP AQP5 ARC ARL9 ARPC1B ARSI ARSJ ASS1 ATOH1 AXIN2 B3GALT4 B3GNT9 BAG3 BAGE BAGE3 BAHCC1 BAIAP2 BANP BARHL1 BARHL2 BCL11A BCL2L11 BCL6B BCR BEAN1 BEGAIN BGLAP BICDL2 BMP3 BMP4 BMP7 BNC1 BOC BOLL BSCL2 BST2 C17orf107 C1GALT1C1L C1QL2 C1QL4 C1orf94 C2CD4B C6orf141 CACNA1B CACNA1E CALN1 CAMKK1 CASP10 CATSPERZ CAVIN1 CAVIN3 CCDC177 CCDC8 CCDC88B CCNI2 CCNP CD14 CD151 CD248 CD8A CDC50B CDH12 CDH3 CELF4 CERKL CES4A CFTR CGAS CGB7 CHRD CHRNB1 CHRNB4 CHTF18 CHTOP CIDEA CLASRP CLDN10 CLDN11 CLDN23 CLDN3 CLDN5 CLDN7 CLDN9 CLEC14A CLIC6 CNDP2 CNMD CNN2 COCH COL12A1 COL14A1 COL24A1 COLEC11 COMTD1 COPE COPG1 CORO2B CORO6 COXFA4L2 CPEB1 CPNE5 CPNE7 CPNE8 CPT1B CPT1C CRACR2B CRB3 CRIP1 CRIPTO CRK CRTC1 CRYBA2 CTBP2 CXCL12 CXCR4 CYBA CYGB CYP1B1 CYP26B1 CYP26C1 CYP2D6 CYP4V2 CYSRT1 DBN1 DBX1 DCHS2 DDN DDX49 DES DIP2C DLG4 DLK1 DLL1 DLX1 DLX3 DMRT1 DMRT2 DMRTA2 DNAAF5 DNAH10 DNAJC22 DNASE1L2 DNLZ DNMT3A DOC2A DOK7 DPPA2 DPYSL4 DRD1 DRD4 DRGX DSC2 DSC3 DSE DUSP2 DUSP22 DUSP4 DYNLRB1 EBF1 EBF3 EDN2 EDNRB EFNA3 EFNB2 EGFLAM EGR3 EIF4E1B ELAVL2 EML2 ENC1 ENSA EPB41L4B EPCAM EPHX3 EPS8L2 ERVMER34-1 ESAM ESR1 ESRP2 ESRRG ESYT3 ETV7 EVA1B EVA1C EVX1 EVX2 EYA4 FAAP20 FABP5 FAM163A FAM217B FBXL8 FBXO41 FCRL1 FERD3L FERMT3 FEZF1 FGF12 FGF8 FHL2 FLI1 FLNC FOXB1 FOXB2 FOXC2 FOXD3 FOXD4L1 FOXF1 FOXH1 FOXI2 FOXI3 FOXJ1 FOXL1 FRZB FUT4 FZD10 FZD2 GAD2 GAL GALNT17 GALNT3 GALNT6 GALNT9 GALR3 GAS6 GATA2 GATA3 GCM2 GCSAML GDF6 GDNF GFI1 GFRA1 GFRA2 GGN GHSR GIP GIPC2 GJB2 GJB6 GJD3 GLI2 GMPPA GNA14 GNA15 GNG3 GON4L GPER1 GPR157 GPR25 GPR62 GRB7 GRM6 GSC GSE1 GSX2 GUCY2D H1-1 H2AC16 H2AJ H3C10 H3C6 H4C6 HCN1 HCN4 HES7 HEY2 HFE HHIP HLX HMX1 HNF1B HOXA1 HOXA10 HOXA11 HOXA2 HOXA4 HOXA5 HOXB1 HOXB3 HOXC5 HOXD1 HOXD3 HOXD4 HOXD9 HPDL HRAS HSF4 HSPA2 HSPA8 HTRA4 IFNL4 IGDCC3 IGF2 IGFBPL1 IHH INAFM1 INF2 INPP5F INSYN2A IRF6 IRF9 IRX3 IRX4 IRX5 ISG15 ISL2 ITGB2 ITPKA ITPR3 IZUMO1 JAG2 KAZALD1 KCNC1 KCNC4 KCND2 KCNG1 KCNG3 KCNH3 KCNJ12 KCNJ3 KCNN1 KCNQ4 KCNS3 KCTD1 KDM2B KIAA1614 KIF12 KIR3DL1 KIR3DL2 KIR3DL3 KL KLF11 KLF4 KLHDC7B KLHL1 KLHL12 KREMEN1 KRT7 KY L1TD1 LAIR1 LAIR2 LAMB1 LAMTOR4 LARGE2 LBX2 LEF1 LGALS3 LHX1 LHX6 LHX8 LHX9 LILRA1 LILRA2 LILRB1 LILRB4 LIMS2 LLGL2 LMF1 LMTK1 LMX1A LOXL2 LRAT LRBA LRRC34 LRRC3B LRRC56 LTB4R LTBP2 LTBP3 LTBP4 LTK LVRN LY6H LY75 LY75-CD302 LYPD8 MAB21L2 MAFB MAFK MAL MAMDC2 MAP1LC3A MATN4 MBP MCF2L MDFI MED16 MED24 MEGF8 MELTF MEOX2 METTL24 MFF MGARP MLNR MLXIPL MMP15 MN1 MOCOS MRGPRX3 MRPL45 MS4A3 MSC MT1G MT1H MT1M MTA3 MTCL2 MX1 MYRIP NBEA NDUFAF1 NEUROD1 NEUROG1 NFAM1 NGB NGEF NHLH2 NKX1-2 NKX2-5 NKX2-8 NKX6-2 NLRP11 NLRP3 NLRP4 NLRP7 NNAT NODAL NOTCH1 NPAS2 NPEPL1 NPM2 NR4A2 NR5A2 NRN1 NRXN3 NSUN7 NUBPL NXNL2 NXPH1 OCEL1 OLIG2 OLIG3 ONECUT1 OOSP2 OR13C8 OR2C3 OR2G2 OR2G3 OR2G6 OR2T11 OR2T12 OR2T8 OR2Z1 OR4D6 OR5AP2 OR6F1 OR6K2 OR8H1 OR9G4 OTP OTX1 OXTR PAK6 PAPLN PAQR4 PAQR6 PAX6 PAX8 PCBP3 PCDHA10 PCDHA13 PCDHA3 PCDHA6 PCDHA7 PCDHA8 PCDHA9 PCDHAC1 PCDHGA11 PCDHGA12 PCDHGA5 PCDHGA6 PCDHGA8 PCDHGB4 PCDHGB5 PCDHGB6 PCSK1 PCSK4 PCSK9 PDGFA PDGFB PDLIM4 PDPN PEAR1 PFN3 PHF11 PHOX2A PHOX2B PIEZO2 PIGZ PIP5KL1 PITX1 PIWIL4 PKN3 PLA2G6 PLA2R1 PLD6 PLEC PLEKHA2 PLEKHA7 PLEKHG5 PLIN2 PLK5 PNMA8B PNPLA2 PNPLA7 PODN POLR2E POTEH POU4F1 POU4F2 PPP1R1B PPP1R3D PRAME PRAP1 PRDM12 PRDM13 PRDM16 PRDM6 PRDM8 PRKCZ PROB1 PROCA1 PRPH PRR15 PRR18 PRR23C PRRT1 PRRX1 PRRX2 PRTN3 PSD PSG1 PSG11 PSG3 PSG4 PSG5 PSG6 PSG7 PSG8 PSG9 PSMB1 PSMG3 PTGER2 PTGER3 PTGER4 PYDC1 PYY RAB34 RABL6 RAET1L RAPGEF1 RARRES2 RASGEF1A RASGEF1C RASSF10 RBM20 RBM46 RBPJL RBPMS2 RCN1 RET REXO1 RFPL4A RFX4 RFX8 RGPD8 RGS12 RGS20 RILP RIN1 RIN3 RIPK4 RIPPLY3 RNF112 RNF166 RNF207 RNF212 RNF224 RNF225 ROBO3 RPL23A RPL24 RPL6 RPP25 RPS13 RPS7 RPUSD1 RTKN RTP5 RUBCNL RUNX2 RUNX3 RUSC1 S100A13 S1PR4 SACK1E SACK1F SAMD11 SCGB3A1 SEC14L4 SEMA4C SEPTIN10 SEPTIN9 SERPINB9 SFMBT2 SFRP1 SFRP2 SHH SHISA3 SHISA6 SHISA7 SHISA8 SHISA9 SHOX2 SHTN1 SIAH3 SIGLEC16 SIM1 SIX1 SIX2 SKOR1 SLC10A4 SLC13A5 SLC16A11 SLC16A3 SLC16A8 SLC19A1 SLC35D3 SLC35E2B SLC35F3 SLC40A1 SLC4A11 SLC4A8 SLC67A1 SLC6A4 SLC9A3 SMTNL2 SNAI1 SNAPC2 SNCB SNTG2 SOCS2 SOWAHA SOWAHC SOX10 SOX17 SOX18 SOX7 SP100 SP6 SP8 SP9 SPIRE1 SPOCK2 SPON1 SPON2 SPRED3 SPTBN1 SRD5A2 SSC5D STAT1 STK3 STXBP2 SYNGR3 SYNJ2 SYT6 TAC1 TACSTD2 TAF8 TAFA4 TAS1R3 TBC1D9B TBL3 TBR1 TBX1 TBX18 TBX2 TBX3 TBX4 TBXT TC2N TCEA3 TCF7 TCF7L2 TDRD9 TENM3 TENT5A TENT5B TEX101 TFAP2A TFAP2C TFAP2E TGFBR3L THSD7B TIGD3 TLE5 TLX2 TLX3 TMC6 TMEM121B TMEM130 TMEM150B TMEM176A TMEM176B TMEM190 TMEM200B TMEM37 TNFSF14 TOR4A TOX2 TP73 TRABD TRADD TRH TRIM43 TRIM5 TRIM58 TRIM72 TRIML1 TRIML2 TRPM2 TSPAN18 TTC34 TTLL10 TTYH2 TUBA3C TUBGCP5 TUBGCP6 TVP23C TVP23C-CDRT4 TXNRD1 UAP1L1 UBC UBXN6 UCN UCP1 ULBP1 UNC5D UTF1 VAX1 VENTX VGLL2 VMO1 VSIG2 VSTM1 VSX1 VSX2 VWA1 WDR90 WDR97 WFDC2 WFIKKN1 WNK4 WNT10A WNT10B WNT11 WNT2B WNT3 WNT5A WNT5B WNT6 WNT7B WWTR1 XKR8 ZFP64 ZIC1 ZIC2 ZIC4 ZMYM5 ZNF257 ZNF273 ZNF276 ZNF492 ZNF534 ZNF728 ZNF732 ZSCAN10
Column: vdae023_suppl_supplementary_table_s3.xlsx-Top_1000_Genes_By_JSD-DIPG-721

Genes (846): AANAT ABAT ABCA2 ABCA7 ABHD16A ABHD17A ABR ACAT2 ACSF3 ACTR6 ADAM8 ADAMTS13 ADAMTSL2 ADAP1 ADCY4 ADGRA1 ADGRB1 ADGRB2 ADGRF5 ADGRG1 ADGRG3 ADH5 ADM ADORA2A ADPRHL1 AEBP1 AGAP3 AHRR AJM1 AKAP8 AKT1 ALDH1A3 ALKAL2 ALOX12 ALX3 AMH AMIGO3 ANG ANGPTL2 ANK1 ANKRD33B ANKRD6 ANXA2R AP2A2 APBA2 APBB2 APLP2 AQP1 AQP3 AQP5 ARC ARHGEF10 ARHGEF16 ARHGEF7 ARID3B ARID3C ARK2C ARSI ASAP1 ASS1 ATP11A ATP2C2 ATP4B ATP8B3 ATXN7L1 AURKC AXIN2 B3GNT5 B3GNT9 BAHCC1 BAIAP2 BAIAP2L2 BAIAP3 BARHL1 BARHL2 BCAN BCL9L BCR BEGAIN BEST4 BHLHE22 BID BIN1 BNC1 BOC BRSK2 BSG BTBD17 C12orf56 C14orf180 C15orf62 C16orf90 C16orf96 C17orf107 C19orf33 C1QTNF1 CABP2 CACNG6 CAMKK1 CAPN12 CARD10 CARD9 CASKIN2 CATSPERZ CAVIN1 CAVIN3 CBARP CCDC136 CCDC154 CCDC188 CCDC33 CCDC8 CCDC85C CCDC88B CCDC88C CCN4 CCNJL CD151 CD248 CD7 CD72 CDH3 CDHR5 CDK10 CDK2AP1 CDKN2A CEBPA CELF4 CELSR1 CEP170B CFAP410 CHD7 CHRNB4 CHRND CIMIP2A CIMIP5 CKM CLDN19 CLDN4 CLDN6 CLDN9 CLIC1 CLIC3 CLSTN3 CNIH2 COL27A1 COL9A3 COLEC11 COQ8A COX7A1 COXFA4L2 CPEB1 CPNE7 CRACR2B CRB2 CRIP2 CRIPTO CROCC CRTC1 CRYBA2 CRYBG1 CSDC2 CSF2RB CSNK1G2 CTF1 CXCL12 CXCL16 CXCR4 CYB561 CYBA CYGB CYP26B1 CYP26C1 CYP27B1 CYP2W1 DBN1 DBNDD2 DBX1 DCHS2 DDR1 DDX11 DENND1C DENND3 DHX34 DLX1 DMKN DMRT2 DMRT3 DMRTA2 DNAAF5 DNAH1 DNAH10 DNAH17 DNAJB2 DNAJC5 DNASE1 DNASE1L2 DNLZ DNMT3A DOK1 DOK7 DPEP1 DPYSL4 DRAXIN DRD4 DTX2 DUSP4 DYNC2I2 DYSF EBF4 ECHS1 EDN2 EFCC1 EFNA3 EFNA4 EGR3 EIPR1 ELN EMILIN1 EML2 EN2 ENG ENTPD2 EP400 EPAS1 EPS8L2 ESPN ESPNL ESRP2 ESRRG EVA1B EVPL EXD3 EXOC3L1 EXOC3L2 EYA4 EZR F10 FAAP20 FAM13C FAM181A FAM217B FAM78A FBLIM1 FBLN1 FBXL8 FERD3L FEV FGFR4 FLNC FLRT1 FLVCR2 FMNL1 FN3K FNDC11 FOXB2 FOXD3 FOXD4 FOXD4L1 FOXE1 FOXH1 FOXI2 FOXJ1 FOXJ2 FOXL2 FOXL2NB FOXP4 FREM1 FSCN1 FSCN2 FSTL4 FXYD2 FZD1 FZD2 GAD1 GAK GALNT16 GALNT9 GALR3 GAREM2 GAS6 GATA2 GBX2 GCK GCM2 GDF6 GDF7 GFAP GFI1 GGN GLI2 GNA15 GNAS GNB3 GPER1 GPR162 GPR68 GPRC5B GREB1 GRIK3 GRIN2D GRK6 GRM4 GSE1 GSN GSTP1 GSX2 GTF2IRD1 GUCA2A GUCY2D H1-0 H3C6 HBA1 HCN2 HELZ2 HERPUD1 HES2 HES3 HES5 HES6 HHEX HLX HOXA1 HOXA10 HOXA2 HOXA4 HOXA5 HOXA9 HPDL HPSE2 HS3ST3A1 HSD11B2 HSF4 HSPA8 HTRA4 IDUA IFIT1 IFITM1 IFNGR2 IFNL4 IGDCC3 IGF1R IGF2 IGF2BP1 IGF2BP3 IGFALS IGFBPL1 IL11 IL16 IL21R IL4I1 IMPDH1 INF2 INS-IGF2 INSRR IRX1 IRX2 IRX3 IRX5 ISL2 ISLR ITGB4 ITPRIP ITSN2 KANK3 KATNIP KAZALD1 KCNA3 KCNAB2 KCNE1 KCNH2 KCNIP1 KCNIP2 KCNK6 KCNN1 KCNQ3 KCNQ4 KCP KCTD1 KCTD14 KDM2A KDM4B KDM8 KHNYN KIRREL1 KLF4 KLHDC7A KLHL29 KLK14 KLK4 KRT18 KRT80 KRTAP10-3 KRTAP10-6 KRTAP10-9 L1TD1 LARGE2 LBX1 LBX2 LCN8 LDLRAD4 LDLRAP1 LEFTY1 LEFTY2 LFNG LGALS3BP LGI1 LHX1 LHX3 LHX6 LILRA6 LILRB3 LIMD2 LIME1 LIN28B LIPC LLGL2 LMF1 LMNA LMTK1 LOXL2 LOXL3 LRBA LRRC10B LRRC49 LRSAM1 LTBP4 LTBR LTC4S LY6G5C LY6G6D LYPD2 MAB21L2 MAD2L2 MAEA MAFB MAFK MAG MAP2K3 MAP7D1 MAPK8IP2 MATN4 MAZ MBP MCF2L MDFI MECOM MED16 MED24 MEGF11 MEGF6 MEIS1 MEOX1 MEOX2 METRN MEX3A MFAP2 MGARP MICALL2 MICB MIXL1 MLF2 MLNR MMP14 MN1 MNX1 MOB2 MOCOS MOGAT3 MOV10L1 MPPED1 MRAP MRC2 MRGPRE MT1G MT1H MT1M MTCL2 MTSS2 MTUS2 MUC4 MUC6 MYO10 MYO15B MYO7A MYOM3 NAGPA NAGS NAPRT NAT16 NAV2 NBEA NCLN NCOR2 NEUROG1 NFAM1 NFASC NFATC1 NFATC4 NFE2L3 NGEF NHERF2 NHLH1 NHLRC4 NHSL1 NIFK NKAIN4 NKX1-2 NKX2-3 NKX2-4 NKX2-5 NKX3-2 NKX6-2 NOC2L NOTCH1 NPR1 NR1D1 NR2E1 NR3C1 NR4A2 NR5A1 NRN1 NTN3 NTN5 NTSR1 NUMBL OAF OBSCN OCA2 OLFM1 ONECUT1 OSBPL2 OSBPL5 OTP OVOL1 OXCT2 OXT OXTR PADI1 PANK4 PAX3 PAX5 PAX6 PAX8 PCBP3 PCOLCE PCSK9 PDGFRA PDGFRB PDLIM2 PDLIM4 PDLIM7 PEAK3 PEAR1 PEPD PEX11G PGAM2 PGF PGGHG PHOX2A PHRF1 PHYHD1 PIEZO1 PIGQ PIGZ PIM3 PIP5KL1 PIRT PITX1 PKP3 PLA2G6 PLCB2 PLCH2 PLEC PLEKHA2 PLEKHA6 PLEKHG2 PLEKHG5 PLXNB1 PLXNB2 PLXND1 PM20D1 PNMA8B PNMT PNPLA7 POR POU4F1 PPFIA4 PPP1R3G PPP2R2A PRDM12 PRDM14 PRKAG2 PRKAR1B PRPH PRR35 PRR5 PRR5-ARHGAP8 PRRX2 PTAR1 PTGR3 PTH1R PTMS PTPRF PVALB PXMP2 PYY QRFP RAB26 RAB37 RAC3 RADIL RAET1G RAPGEF1 RAPGEF3 RAPGEFL1 RASA3 RASGEF1C RASGRP2 RASIP1 RASSF10 RAX RBM39 RBPMS2 RCN1 RD3 RDH8 REPIN1 REXO1 RFPL2 RFX4 RGMA RGS12 RGS14 RIN1 RNASE4 RNF166 RNF186 RNF207 RNF39 RNF43 RNF44 RORC RPN2 RPRML RPS11 RPTOR RRBP1 RTL6 RTP5 RXRA SACK1E SAMD11 SARDH SCARF1 SCN4A SCNN1A SCUBE3 SDC2 SDK1 SEC14L4 SECTM1 SEPHS1 SEPTIN10 SEPTIN9 SERPINB9 SFMBT2 SFRP1 SH2D4B SH3BP4 SHF SHH SHISA2 SHISA7 SHISA8 SHROOM1 SIX2 SIX5 SKAP2 SLC10A4 SLC11A2 SLC12A4 SLC15A3 SLC16A3 SLC16A5 SLC19A1 SLC1A5 SLC1A6 SLC1A7 SLC22A2 SLC24A4 SLC25A10 SLC25A25 SLC25A34 SLC2A4RG SLC2A9 SLC38A10 SLC43A2 SLC45A4 SLC49A3 SLC4A11 SLC67A1 SLC6A2 SLC6A9 SMC4 SMIM24 SMO SMTNL2 SNAI1 SNED1 SOAT2 SORBS3 SOWAHA SOWAHC SOX10 SOX7 SP6 SP9 SPAAR SPATC1L SPHK1 SPIRE1 SPIRE2 SPMIP6 SPOCD1 SPON2 SPTBN1 SRL SRMS SRRM3 SSH1 ST3GAL2 ST6GALNAC2 STAB1 STAC2 STK25 STRA6 SUN1 SYCP2 SYNE2 SYT17 SYT6 TACR2 TBC1D16 TBC1D24 TBC1D9B TBCD TBR1 TBX1 TBX5 TC2N TCEA3 TCF15 TCF4 TCF7L1 TESMIN TET1 TFAP2A TFAP2C TFAP2E TFF3 TFR2 TGIF1 TGIF2 TGIF2-RAB5IF TGM3 THBD TLCD1 TLE5 TLX1 TMEM106A TMEM176A TMEM176B TMEM200B TMEM200C TMEM204 TMEM240 TMEM37 TMEM59 TMTC4 TNFRSF13C TNFRSF25 TNNI1 TNXB TOLLIP TOP1MT TOR4A TP73 TPCN1 TPO TRADD TRARG1 TRIM71 TRIM72 TRPS1 TSGA10IP TSNARE1 TSPAN18 TSPAN32 TTLL10 TWIST2 UAP1L1 UBC UBXN6 UCN UCP2 UMODL1 UQCC4 USP35 USP36 VASN VAV2 VAX1 VPS28 VSIG2 VSTM2L VSX2 VWA1 WDR81 WEE1 WFIKKN1 WFIKKN2 WNK4 WNT1 WNT10A WNT11 WNT2B WNT3 WNT5A WNT6 ZAN ZAR1 ZBTB42 ZC3H12C ZFHX3 ZFYVE28 ZIC1 ZIC4 ZIC5 ZMYND15 ZNF276 ZNF385C ZNF438 ZNF503 ZNRF4 ZSCAN10
Column: vdae023_suppl_supplementary_table_s3.xlsx-Top_1000_Genes_By_JSD-DIPG-722

Genes (765): ABHD17A ABR ACP4 ACSM2A ACSM4 ADAM2 ADAM33 ADAMTS13 ADAMTS5 ADCY1 ADCY8 ADGRG1 ADH1C ADH5 ADIRF ADM ADORA2A ADRA2A ADRB1 AGAP3 AGXT2 AJM1 AKR1C4 ALPK3 AMIGO3 ANAPC16 ANKRD30A ANKRD30B ANKRD30BL ANKRD33B ANXA2R AP1G2 APLNR APOBEC1 APOD AQP1 AQP5 ARC ARHGAP44 ARHGEF10 ARSI ASCC1 ASIC4 ATP10B ATP13A1 ATP2C2 AXIN2 AZU1 BAGE BAGE3 BAIAP2L1 BANF1 BEAN1 BEGAIN BEST2 BHLHA9 BOC BOLL BRD9 BSG C11orf87 C12orf56 C17orf107 C1QL4 C1orf94 C2CD4D C5AR2 C6 C9orf57 CABS1 CALN1 CAMKK1 CAPZA3 CASKIN2 CATSPERZ CAVIN3 CBLN4 CBX8 CCDC137 CCDC166 CCDC60 CCDC82 CCDC85C CCNY CD151 CD177 CD1B CD1E CD248 CDH12 CDH3 CDH9 CGB2 CGB5 CGB8 CHAT CHODL CHRD CHRNB1 CHTOP CLASRP CLDN11 CLDN18 CLDN23 CLDN5 CLDN6 CLDN7 CLDN8 CLDN9 CLEC14A CLEC4C CLEC5A CLMP CMTM6 CNDP2 CNMD CNN2 COA5 COG8 COL12A1 COL18A1 COL20A1 COL24A1 COLEC11 COPE CORO6 COXFA4L2 CPEB1 CPNE5 CPT1A CPT1C CPTP CRACR2B CRB3 CRCT1 CRIPTO CRP CRTC1 CRYBA2 CST1 CST2 CST4 CST5 CTAGE1 CTBP2 CTDP1 CTDSP1 CTHRC1 CTSG CXCL12 CXCR4 CYBA CYBC1 CYP2B6 CYP2D6 CYP2E1 CYP2F1 CYP4B1 DAO DAXX DDAH2 DDN DDX49 DEFB131A DES DHRS7B DIP2C DNAAF5 DNAH10 DNAH5 DNAJC22 DNASE1L2 DND1 DOK7 DPAGT1 DPPA2 DPPA3 DPPA4 DPRX DPYSL4 DRC9 DRD4 DRD5 DUSP22 DYNLRB1 EIF1AD ELAVL2 EMB EMC10 ENTPD2 EPB41L4B EPHA6 EPHX3 EPS8L2 ESAM ESRP2 ESRRG EVA1B EVX1 EYA1 F2RL3 FABP5 FAM110A FAM78A FBLN7 FBRS FBXL16 FCRL1 FCRL2 FCRL3 FGF12 FIS1 FLNC FOLH1 FOXH1 FOXI3 FOXJ1 FOXL1 FRMD4A FTMT FZD10 FZD2 FZD5 GABRA6 GALNT3 GALNT6 GALNT9 GALR3 GATA6 GATD3 GBX2 GC GCSAML GDA GDF3 GDNF GFRA2 GGN GIP GLI2 GMPPA GNG3 GON4L GON7 GP5 GPR17 GPR25 GPR62 GPRC5C GRB7 GRHL2 GRIN2A GRIN3A GSE1 GSX2 GTF3A GUCA1C GUCY2D H1-1 H2AC14 H2AC16 H2AJ H2BC13 H2BC14 H2BC3 H3C1 H3C10 H3C3 H3C6 H4C6 HAAO HAVCR1 HBE1 HBG1 HBG2 HCN1 HEPHL1 HES3 HMX1 HNRNPCL1 HNRNPCL3 HOXA1 HOXA4 HOXB1 HOXB3 HOXD1 HOXD3 HPDL HRAS HSD17B1 HSF4 HSPA2 HSPA8 HTR1B HTR1E HTRA4 ICA1 IDO1 IDO2 IER3 IFNL4 IGDCC3 IL1RN IL36B IL36G IL36R IL37 INTS11 IRF4 IRX4 ISX ITGAX ITGB2 ITIH2 IZUMO3 KAZALD1 KCNA2 KCNA5 KCNA7 KCND2 KCNIP2 KCNN1 KDM2A KEL KIF2B KIF4B KIR2DL3 KIR2DL4 KIR2DS4 KIR3DL1 KIR3DL2 KLF2 KLF4 KLHDC7B KPRP KRABD2 KRTAP11-1 KRTAP13-1 KRTAP13-4 KRTAP17-1 KRTAP19-5 KRTAP20-2 KRTAP20-3 KRTAP24-1 KRTAP26-1 KRTAP4-5 KRTAP4-6 KRTAP6-2 KRTAP8-1 KYAT3 LAIR1 LAIR2 LALBA LAMB1 LAMTOR4 LARGE2 LBX2 LCE1A LCE1B LCE1D LCE5A LEF1 LELP1 LHX9 LILRA1 LILRA2 LILRB1 LILRB4 LILRB5 LIMS2 LINGO2 LMF1 LRAT LRBA LRRC3B LTBP1 LTBP2 LTBP4 LY86 LYPD8 MAB21L2 MAGOHB MAL MAMDC2 MAP1LC3B2 MAPK11 MATN4 MBP MCF2L MDFI MDM4 MED16 MEGF8 MFF MGAM2 MIB2 MISP MLNR MMP26 MN1 MOCS3 MORC1 MOV10L1 MROH2B MRPL43 MS4A14 MS4A3 MS4A7 MSR1 MT1G MT1H MTA3 MTMR9 MTPAP MTUS2 MYH1 MYOCD NAA20 NANOG NANOGNB NBEA NCR1 NEUROG1 NKX6-2 NLRP11 NLRP13 NLRP2 NLRP3 NLRP4 NLRP7 NOC2L NODAL NOS1 NOSIP NPM2 NPR3 NPTX2 NR3C1 NR4A2 NSD1 NWD2 NXPE2 OLFM1 OOSP2 OR10G2 OR11L1 OR13C8 OR1A2 OR1G1 OR1M1 OR2A12 OR2C3 OR2G2 OR2G3 OR2G6 OR2L13 OR2T10 OR2T11 OR2T8 OR3A2 OR4D6 OR4D9 OR51B4 OR51B5 OR51D1 OR51E1 OR51F1 OR51I2 OR52B4 OR52E8 OR52I2 OR52R1 OR56A3 OR5AC2 OR5AP2 OR5C1 OR5M1 OR5M11 OR5M8 OR6F1 OR6K2 OR6K3 OR6N1 OR6V1 OR7G2 OR8H1 OR8K3 OR8S1 OR9A2 OR9A4 OR9G4 OR9G9 OSGIN1 OTUB1 OXLD1 PARVB PAX5 PAX6 PAX8 PCBP3 PCDHA10 PCDHA12 PCDHA13 PCDHA8 PCDHGA10 PCDHGA11 PCDHGA12 PCDHGA5 PCDHGA6 PCDHGA8 PCDHGB4 PCDHGB5 PCDHGB6 PCDHGB7 PCED1B PDGFA PDGFB PDPN PEAR1 PFN3 PGK2 PGLYRP3 PGLYRP4 PHF19 PHLDB1 PHOX2A PIGZ PIWIL1 PKP2 PLA2G6 PLD6 PLEC PLEKHA2 PLEKHA7 PLEKHG5 PLK5 PLVAP PNPLA2 POLR2E POLR3C POTEC POTED POTEH PPAN PPAN-P2RY11 PPP1R3G PPP3R2 PRAME PRAP1 PRDM1 PRDM9 PRELID3B PRKCZ PRLR PROCA1 PROKR2 PRPH PRR15 PRR16 PRR18 PRR5 PRRX2 PRTN3 PSAPL1 PSD PSG1 PSG11 PSG3 PSG4 PSG5 PSG6 PSG7 PSG8 PSG9 PSMB1 PSPN PTGER1 PYHIN1 RAB34 RADIL RAE1 RAPGEF1 RASGEF1C RASGRP3 RBFOX1 RBFOX3 RBMXL1 RBPJL RCN1 RDH16 REXO1 RFPL2 RFPL4A RFX4 RGPD8 RGS12 RHBDL1 RILP RIN1 RIPK4 RIPPLY3 RNASE11 RNASE12 RNF115 RNF166 RNF207 RNF225 RPL23A RPL32 RPL35A RPL6 RPP25 RPS10 RPS10-NUDT3 RPS11 RPS13 RPS15 RPS18 RPS7 RSL1D1 RSPH6A RTKN RTP5 RXRA S100A13 S100A7A S100A8 S1PR4 SACK1B SACK1F SAMD11 SCGB3A1 SEPTIN9 SERPINB7 SERPINB9 SH2B1 SHE SHISA7 SIGLEC11 SIGLEC14 SIX3 SLC13A5 SLC16A11 SLC16A3 SLC16A8 SLC18A3 SLC19A1 SLC22A24 SLC25A25 SLC2A4RG SLC4A8 SLC67A1 SLC6A2 SLC6A4 SLCO1A2 SLCO1B3 SLU7 SNAPC2 SOFU1 SOWAHA SOX10 SPATA31D1 SPMIP6 SPMIP9 SPRR2A SRCIN1 SRD5A2 SSH1 SSTR4 STATH STX3 SYCE1 SYCP2L SYNGR3 SYT10 TACSTD2 TAS1R3 TBC1D9B TBL3 TBX18 TCEA3 TCF7 TCF7L2 TDRD10 TERT TESMIN TET1 TEX101 TGFBR2 TGFBR3L TIGD3 TIMD4 TIMMDC1 TLE5 TLX2 TMCO6 TMEM176A TMEM176B TMEM200B TMEM200C TMEM204 TMEM215 TMEM37 TMPRSS15 TNFSF14 TOR4A TP73 TPM2 TRADD TRAT1 TRIM22 TRIM34 TRIM5 TRIM58 TRIM6 TRIM67 TRIM72 TRIML1 TRIML2 TRIP13 TRPC6 TRPC7 TRPV5 TRPV6 TTC34 TTLL10 TUBA3C TUBB6 TUBGCP6 TUSC1 TWNK UAP1L1 UBR7 UBXN1 UCN UGT3A1 UNC50 UPK1A VAV1 VMO1 VPS37B VSIG2 WDR97 WFIKKN1 WFIKKN2 WNK4 WNT10A WNT10B WNT11 WNT2B WNT3 WWTR1 XPO7 ZAR1 ZDHHC11 ZFAND2A ZNF14 ZNF257 ZNF276 ZNF461 ZNF492 ZNF614 ZNF77 ZPBP2 ZSCAN10
Column: vdae023_suppl_supplementary_table_s3.xlsx-Top_1000_Genes_By_JSD-DIPG-723

Genes (829): ABHD17A ABR ACP4 ACSF3 ACTA1 ACTR3C ADAMTS13 ADAMTS15 ADAMTS5 ADAMTSL3 ADCY4 ADCYAP1 ADGRA2 ADGRD2 ADGRG1 ADIRF ADM ADM2 ADORA2A ADPRHL1 ADRA1A ADRA2A ADRA2C AGAP2 AGAP3 AIRE AJM1 ALDH1A2 ALDH1A3 ALPK3 ALX1 ALX3 ALX4 AMIGO3 ANHX ANK1 ANKRD18A ANKRD27 ANKRD33B ANKRD53 ANKRD63 ANXA2 ANXA2R APBB1IP AQP5 ARC ARHGEF17 ARPC1B ARSJ ART5 ASCC1 ASIC4 ASS1 ATOH1 ATP8B1 ATXN7L1 AXIN2 B3GNT2 B3GNT9 BAHCC1 BAIAP3 BARHL1 BARHL2 BARX1 BEGAIN BEST2 BIN1 BMP3 BMP4 BMP7 BMP8A C17orf107 C1QL2 C1QL3 C1QL4 C1orf94 C2CD4B CACNA1B CAMKK1 CASP10 CATSPERZ CAVIN1 CAVIN3 CCDC8 CCDC85C CCDC88B CCNI2 CCNO CD151 CD248 CD7 CD8A CDC50B CDKN2A CDX2 CELF4 CELSR3 CERKL CFTR CHAT CHRD CHRNB1 CHRNB4 CHRND CHTOP CIDEA CIMIP5 CIRBP CLASRP CLDN11 CLDN23 CLDN5 CLDN7 CLDN9 CLEC14A CLIC6 CNDP2 CNIH2 CNIH3 CNMD CNN2 CNR1 CNTNAP3B COL12A1 COL13A1 COL14A1 COL18A1 COL24A1 COLEC12 CORO6 CPEB1 CPNE8 CRACR2B CRB3 CRHR2 CRIP1 CRIPTO CRK CRTC1 CRYBA2 CRYBG1 CTSZ CXCL12 CXCR4 CYGB CYP1B1 CYP26B1 CYP26C1 CYSRT1 CZIB DBN1 DBX1 DCAF8 DCHS2 DDN DENND1C DLK1 DLX1 DLX2 DLX3 DLX5 DLX6 DMRT1 DMRT2 DMRTA2 DNAAF5 DNAH10 DNAJC22 DNAJC28 DNASE1L2 DND1 DNLZ DOC2A DOK7 DPPA2 DRD1 DRGX DSP DTX2 DUSP22 DUSP4 DUSP5 EBF1 EBF2 EBF3 ECEL1 ECRG4 EDN2 EFCC1 EFNA5 EGR3 EHD1 EIF4E3 ELAVL2 EML2 EMX1 EMX2 ENC1 ENSA EOMES EPAS1 EPHA10 EPHB4 EPHX3 ERVMER34-1 ESAM ESPN ESR1 ESRP1 ESRRG ESYT3 ETV7 EVA1B EVC2 EVX1 EVX2 EYA4 FABP5 FAM163A FAM217B FAM78A FBLN1 FBN2 FBXL16 FBXO41 FCRL1 FERD3L FEZF1 FEZF2 FGF12 FGF8 FIGLA FLI1 FLNC FOXA1 FOXA2 FOXB1 FOXB2 FOXC1 FOXC2 FOXD3 FOXD4L1 FOXE1 FOXG1 FOXH1 FOXI2 FOXI3 FOXJ1 FZD10 FZD2 FZD5 FZD7 FZD8 GAD1 GAD2 GAK GALNT16 GALNT17 GALNT3 GALNT6 GALR3 GAREM2 GAS6 GATA2 GATA3 GATA5 GATA6 GBX2 GCM2 GCSAML GDF6 GDNF GFI1 GFRA2 GGN GHSR GIP GJA3 GJB2 GJB6 GJD3 GLI2 GLIS1 GMPPA GON4L GP5 GPER1 GPR146 GPR157 GPR25 GPR27 GPR62 GPRIN2 GRB7 GRM6 GSC GSE1 GSX2 GTF2IRD1 GTF3C5 GUCY2D H1-1 H2AC16 H2AJ H3C6 HAND2 HCAR1 HCN1 HES3 HEY2 HLX HMX3 HNF4G HOXA1 HOXA10 HOXA11 HOXA13 HOXA3 HOXA4 HOXA5 HOXA7 HOXA9 HOXB1 HOXB3 HOXB4 HOXB5 HOXD12 HOXD3 HOXD4 HOXD9 HPDL HPSE2 HRAS HS3ST3A1 HS3ST3B1 HS3ST5 HSF4 HSPA2 HTR1A HTR1B HTRA4 IGDCC3 IGF2 IGF2BP1 IGF2BP3 IGFBPL1 IKZF1 IL17REL IMPDH1 INPP5F INSYN2A IRF4 IRF9 IRX4 ISL1 ISL2 ISLR2 ITPKA ITPR3 ITPRIPL2 JAG2 KAZALD1 KBTBD13 KCNC1 KCND2 KCNG3 KCNH3 KCNJ12 KCNJ3 KCNK10 KCNK17 KCNS3 KCTD1 KHDRBS2 KIF12 KIR2DL3 KIR2DS4 KIR3DL1 KIR3DL2 KL KLF11 KLF4 KLRG2 KREMEN1 KRT19 KRT8 KYAT3 L1TD1 L3MBTL1 LAMB1 LAMTOR4 LARGE2 LBX2 LDLRAD4 LEF1 LFNG LHX1 LHX3 LHX6 LHX8 LHX9 LILRA1 LILRA2 LILRB1 LIN28A LMTK1 LMX1A LMX1B LOXL2 LRBA LRRC10B LRRC14B LRRC3B LRRC56 LRRC61 LSR LTBP2 LTBP4 LTK LVRN LYPD8 MAB21L2 MAFB MAFK MAL MAMDC2 MAN1C1 MAP1LC3A MAP3K8 MAPK11 MATN4 MBP MCF2L MDFI MECOM MED16 MEGF11 MEGF8 MEOX2 METTL24 MFSD6L MKX MLNR MMP26 MN1 MOCOS MRC2 MRPL41 MS4A12 MS4A14 MS4A3 MS4A7 MSC MT1G MT1H MT1M MTA3 MX1 MYO1F MYRIP NBEA NDUFS6 NEFL NELL1 NEUROD1 NEUROG1 NGEF NHLH2 NKX1-2 NKX2-1 NKX2-3 NKX2-5 NKX2-6 NKX2-8 NKX6-2 NLRP11 NLRP2 NLRP3 NLRP4 NLRP5 NLRP7 NODAL NOTCH1 NPAS2 NPBWR1 NPM2 NPR1 NPR3 NPTX2 NPY NR2E1 NR2F6 NR3C1 NR4A2 NR5A1 NR5A2 NRN1 NSD1 NTSR1 NXNL2 OLIG2 OLIG3 ONECUT1 ONECUT2 OOSP2 OPRL1 OR11L1 OR13C8 OR2C3 OR2G3 OR2T11 OR2T8 OR8H1 OSR2 OTP OTX1 OTX2 OXTR PAPLN PAX1 PAX5 PAX6 PAX7 PAX8 PAX9 PCBP3 PCDHA10 PCDHA12 PCDHA13 PCDHA6 PCDHA8 PCDHA9 PCDHGA10 PCDHGA11 PCDHGA12 PCDHGA5 PCDHGA6 PCDHGA8 PCDHGB3 PCDHGB4 PCDHGB5 PCDHGB6 PCSK9 PDGFRB PDLIM2 PDLIM4 PEAR1 PEX19 PFN3 PHLDB2 PHOX2A PHOX2B PIEZO2 PIGZ PIP5KL1 PITX1 PITX2 PLA2G6 PLA2R1 PLCH2 PLD6 PLEC PLEKHA2 PLEKHF1 PLEKHG5 PLIN2 PLLP PMAIP1 PNMA8B PNPLA7 POMC POU4F1 POU4F2 POU5F1 PPP1R13B PPP1R1B PPP1R3D PPP1R3G PRAP1 PRDM12 PRDM14 PRDM16 PRDM6 PRDM8 PRKCZ PROB1 PROCA1 PRPH PRR15 PRR18 PRRX1 PRRX2 PSG11 PSG5 PSG6 PSG8 PSG9 PTGER3 PTGER4 PTPRN2 PYDC1 PYY RAB34 RAB37 RABL6 RADIL RAET1G RAET1L RAPGEF1 RARRES2 RASGEF1C RASL12 RASSF10 RBM20 RBM24 RBMXL1 RCN1 REXO1 RFX4 RGL3 RGMA RGS12 RGS20 RGS9BP RHOD RILP RIN1 RIN3 RIPK4 RIPPLY3 RNF166 RNF207 RNF220 RNF224 RNF225 RNH1 ROBO3 RPL23A RPP25 RPS7 RSPO2 RTKN RTP5 RUNX1 RUNX2 RUNX3 RUSC1 S100A13 S1PR4 SACK1F SACK1G SATB2 SCGB3A1 SECTM1 SEMA4C SEPTIN10 SEPTIN9 SERPINB9 SFMBT2 SFRP1 SFRP2 SHANK2 SHH SHISA2 SHISA3 SHISA7 SHISA8 SHISA9 SHOX2 SIGLEC16 SIM1 SIM2 SIX1 SIX2 SIX6 SKOR1 SLC10A4 SLC16A11 SLC16A12 SLC16A8 SLC18A2 SLC18A3 SLC24A4 SLC25A10 SLC26A5 SLC32A1 SLC34A3 SLC35D3 SLC4A11 SLC4A8 SLC6A4 SLC9A3 SLFN12L SLFN13 SLIT3 SMTNL2 SNAI1 SNAPC2 SNED1 SOCS2 SOWAHC SOX10 SOX17 SOX18 SOX7 SP5 SP8 SP9 SPIRE1 SPMIP6 SPOCK2 SPON2 SPRY4 SPTBN1 SRD5A2 SREBF1 ST14 ST6GALNAC2 ST8SIA2 STAG3 STK3 SYNGR3 SYNM SYT6 TAC1 TACSTD2 TAFA4 TAL1 TAS1R3 TBC1D16 TBC1D9B TBR1 TBX1 TBX18 TBX2 TBX20 TBX3 TBX4 TBX5 TBXT TCEA3 TCF7 TCF7L2 TENM3 TERT TESMIN TEX101 TFAP2A TFAP2B TFAP2C TFAP2E TGFBR3L THBD TLE5 TLX1 TLX2 TLX3 TMC4 TMEM121B TMEM132C TMEM132E TMEM176A TMEM176B TMEM200B TMEM204 TMEM215 TMEM37 TMOD1 TMPRSS2 TNFRSF10D TNFSF14 TOX2 TP73 TRABD2A TRADD TRH TRIM58 TRIM72 TSPAN18 TSSK2 TTC34 TTLL10 TUBA4A TUBA4B TWIST1 TWIST2 TXNRD1 UAP1L1 UCN ULBP1 UPP1 VAX1 VAX2 VGLL2 VMO1 VSIG2 VSX1 VSX2 WDR97 WFDC2 WFIKKN1 WNK2 WNK4 WNT10A WNT10B WNT11 WNT16 WNT2B WNT3 WNT5A WNT5B WNT6 WNT7B WRAP73 WT1 WWTR1 YBX2 ZAR1 ZBTB18 ZBTB46 ZFHX4 ZFP42 ZFP64 ZFYVE28 ZIC1 ZIC2 ZIC4 ZIC5 ZSCAN10
Column: vdae023_suppl_supplementary_table_s3.xlsx-Top_1000_Genes_By_JSD-DIPG-724

Genes (827): ABCA7 ABHD13 ABHD17A ABLIM1 ACBD3 ACOT8 ACOX3 ACP4 ACRBP ACSF3 ACTA1 ACTL7B ADAM33 ADAMTS13 ADAMTS5 ADAP1 ADGRE3 ADRA1A ADRA2A AGXT AIFM2 AJM1 ALDH7A1 ALOX12 ALPK3 AMIGO3 ANAPC11 ANAPC16 ANK1 ANKRD24 ANKRD54 ANKRD63 ANTKMT ANXA2R AP1G2 AP3B2 APOD AQP10 ARC ARHGAP9 ARHGEF28 ARPC1B ARRDC1 ARSI ASB6 ASCC1 ATAD3C ATG2A ATG4D ATP10A ATP2A1 ATP6V0D1 ATP8B3 AZU1 B3GALT4 B4GALNT2 B4GALT7 BAG4 BAGE BAGE3 BAHCC1 BAK1 BCL7B BEST2 BGLAP BICDL2 BRAT1 BRD9 BRICD5 C12orf56 C17orf107 C18orf21 C1QL4 C1S C1orf35 C1orf94 C5AR2 CABS1 CAMSAP3 CAPN11 CAPZA3 CARM1 CASP10 CATSPERH CATSPERQ CATSPERZ CAVIN3 CBX4 CC2D1B CCDC124 CCDC177 CCDC82 CCN6 CCNI2 CD14 CD177 CD22 CD37 CDH12 CDKN3 CELF4 CELSR1 CELSR3 CEP104 CES3 CFB CFDP1 CGB2 CGB8 CHCHD6 CHID1 CHRD CHTF18 CHTOP CIAO3 CIB3 CIDEA CLASRP CLCN7 CLDN11 CLDN15 CLDN23 CLDN3 CLDN5 CLEC17A CLIP1 CLPB CLPTM1L CLSTN3 CMC2 CNDP2 COBL COL12A1 COL18A1 COL24A1 COPB2 COPE COPG1 CORO6 CPNE7 CPNE8 CRB3 CRIPTO CRK CRP CTDP1 CTHRC1 CTPS1 CTSW CUL7 CYBA CYBC1 CYP26C1 CYP2D6 CYSRT1 CYTH2 CZIB DAZAP2 DCAF8 DCHS2 DCTN5 DDX19A DDX49 DEF8 DES DGKI DHRS7B DHX33 DIP2C DLK1 DMRTC2 DNAAF5 DNAH10 DNAH17 DNAJC28 DNAJC5G DNAJC8 DNASE1L2 DNLZ DPAGT1 DPEP2 DPEP3 DPM3 DPPA3 DPYSL4 DRC9 DRD4 DUSP10 DVL2 DYNLRB1 E2F4 E4F1 EGLN2 EIF3B EIF3G ELOF1 EML2 ENC1 ENSA ENTPD2 EPHX3 EPS8L1 ERGIC1 ERVV-2 ESAM ESRP2 ESRRA ESRRG EVA1B EXOC8 EXOSC1 F2RL1 FAM110A FAM229A FASTKD5 FBXL16 FBXO41 FBXW9 FCER2 FCRL1 FDXR FGF12 FIS1 FLNC FLOT1 FN3K FOXJ1 FPR2 FRMD4A FRZB FSCN2 FUT5 FZD10 FZD2 FZD5 FZD9 GALNT3 GAPDHS GATA2 GATD3 GCM2 GCSAML GEMIN4 GFM2 GFRA2 GINS2 GIP GMEB2 GMPPA GNA15 GON4L GON7 GP5 GPR157 GPR17 GPR25 GPR32 GPR35 GPR62 GRB7 GRHL2 GSDMA GSE1 GTF3A GTF3C5 GUCY2D GUK1 GZMM H3C6 HAAO HAS1 HCAR1 HES3 HEXB HEXD HMX1 HOXA1 HOXB1 HOXD3 HPS4 HRH1 HS3ST3B1 HSD17B1 HSF4 HSPA2 HSPG2 HTRA4 IBA57 ICAM3 IER3 IFNL4 IFT140 IFT46 IGFALS IL32 INPP5A INTS1 INTS11 IRF4 IRF9 IRGC ISG15 ITGA2B ITGAL ITGB2 ITPKA IZUMO4 JAKMIP3 JMJD8 KASH5 KAZALD1 KBTBD13 KBTBD6 KCNA5 KCNA7 KCNG3 KIF20B KIF25 KIR2DS4 KIR3DL1 KL KLF4 KLHDC3 KLHDC4 KLHL12 KNDC1 KPNA6 KPNA7 KRABD2 KRABD3 KREMEN1 KRI1 KRT7 KRTAP10-8 KXD1 KYAT3 L1TD1 LAIR1 LAIR2 LAMTOR4 LARP4B LARP7 LAT LCN6 LGALS3BP LHX9 LIG4 LILRA1 LILRA2 LILRA4 LILRB1 LILRB2 LILRB4 LILRB5 LIMD1 LIMS2 LMNTD2 LMTK1 LRAT LRBA LRCOL1 LRRC14B LRRC25 LRRC34 LRRC3B LRRN4CL LSM8 LTBP2 LTBP4 LVRN MAB21L2 MAG MAGOHB MAL MAP2K7 MARVELD3 MATN4 MBP MCAT MCF2L MCTS2 MDFI MDM4 MED1 MEIOSIN MEST MFF MIB2 MICALL2 MMEL1 MMP26 MN1 MNS1 MOB3A MORN1 MRPL43 MRPL45 MRPL55 MRPS17 MS4A12 MSRB2 MST1R MT1G MT1H MT1HL1 MTA3 MTHFSD MTMR14 MTMR9 MTSS2 MYL5 MYO15B MYO18B MYO1F MYT1 NAALADL1 NADK NAGPA NAPSA NAT9 NDUFA13 NDUFAF8 NDUFB7 NDUFS8 NEU4 NEURL4 NEUROG1 NHP2 NIBAN3 NKPD1 NKX2-2 NLRP11 NLRP13 NLRP2 NLRP3 NLRP4 NLRP5 NLRP7 NODAL NOL12 NOSIP NPC1L1 NPHS1 NR3C1 NR4A2 NSA2 NSD1 NSMCE1 NUP214 NXNL1 OBSCN OCEL1 ODAD3 OPLAH OR1I1 OR1M1 OR2V2 OR2Y1 OR2Z1 OR3A2 OR4D6 OR5AC2 OR7D2 OR7G1 OR7G2 OR9A4 ORM2 OSBPL7 OSGIN1 OTX1 OTX2 OVOL1 OXT OXTR PABPC4L PAK6 PALB2 PARVB PAX5 PAX6 PAX8 PCBP3 PCDHA10 PCDHA12 PCDHA6 PCDHA7 PCDHA8 PCDHGA10 PCDHGA11 PCDHGA12 PCDHGA5 PCDHGA6 PCDHGA8 PCDHGB3 PCDHGB4 PCDHGB5 PCDHGB6 PCDHGB7 PCDHGC3 PCDHGC4 PCGF3 PCIF1 PCP2 PCSK9 PDCD6 PDE6B PDGFA PDPK1 PDPN PEG3 PEX19 PFN3 PGS1 PHF19 PHF2 PHOX2A PIGQ PIGZ PIP5KL1 PISD PITPNM1 PIWIL1 PKD1L3 PKP1 PKP3 PLA2G4F PLAAT1 PLCZ1 PLD6 PLEC PLEKHA2 PLEKHG4 PLEKHG5 PLVAP PMEPA1 PMPCA PNLDC1 PNOC POLH PPAN PPAN-P2RY11 PPP1R14D PPP4C PRAME PRAP1 PRDM1 PRELID3B PRKCZ PROCA1 PROP1 PRPF31 PRPH PRR15 PRR18 PRR21 PRR23C PRR5 PRRG2 PRSS16 PRSS27 PRSS53 PRSS54 PRX PSAPL1 PSCA PSD PSMB1 PSMD1 PSMG3 PSPN PTGER1 PYCR1 RAB32 RAB34 RAB8A RAC1 RAD51C RADIL RASGRP2 RASL12 RASSF1 RASSF7 RBFOX3 RBM46 RBM8A RBMXL1 RCAN3 RELB RER1 REXO4 RFPL2 RFPL4A RFX4 RGPD1 RGPD8 RIOX2 RIPK4 RIPPLY3 RLN3 RNF123 RNF166 RNF207 RNF224 RNF225 RNH1 RPAP1 RPGRIP1 RPL32 RPL6 RPL7L1 RPP25 RPS13 RPS24 RPS6KB2 RPS7 RPS8 RPS9 RPUSD1 RRP1 RRP12 RSL1D1 RTEL1 RTKN S100A1 S100A13 SACK1F SACK1H SAMD11 SART3 SCGB3A1 SCNN1D SDHAF1 SEC14L5 SELENOS SENP7 SEPHS2 SEPTIN1 SEPTIN9 SERPINB9 SETD1A SH2B1 SHTN1 SIGLEC10 SIGLEC11 SIGLEC12 SIGLEC14 SIGLEC5 SIGLEC6 SIGLEC9 SIRT2 SLC16A11 SLC16A8 SLC17A7 SLC22A12 SLC22A31 SLC25A44 SLC26A1 SLC30A3 SLC34A3 SLC35D3 SLC35E2B SLC37A4 SLC38A12 SLC60A2 SLC67A1 SLC6A16 SLC6A18 SLC7A10 SLFN12 SLIT3 SLU7 SMIM10L1 SNED1 SNRNP35 SNX11 SOWAHA SOX10 SOX18 SPINT2 SPMIP6 SPSB1 SRCIN1 SRRD SSUH2 STAB1 STATH STK32C STOX1 STXBP2 SURF1 SURF2 SYCE3 SYTL1 TACSTD2 TAF1C TAF6 TAFA4 TAGLN2 TAS1R3 TBC1D32 TBL3 TBXT TCEA3 TCF7L2 TCIRG1 TENM3 TEPSIN TEX101 TEX14 TFAP2E TFPT TGFBR3L TIGD3 TIMMDC1 TLE2 TMC6 TMC8 TMCO6 TMEM121B TMEM126A TMEM150B TMEM176A TMEM176B TMEM184A TMEM200B TMEM204 TNFSF14 TOLLIP TOMM7 TOR4A TPCN2 TPSG1 TRABD TRAF2 TRH TRIM41 TRIM72 TRIML1 TRIOBP TRIP13 TRMT44 TRPM2 TSACC TSSC4 TSSK2 TSSK3 TSSK6 TTC22 TTLL1 TTLL10 TTLL3 TUBB6 TUBGCP6 TWNK TXNRD1 UAP1L1 UBE2J2 UBL7 UBOX5 UBXN1 UCN UMPS UNC45A UPK1A URAD USHBP1 USP16 USP19 USP35 USP6 UTS2R VARS1 VARS2 VAV1 VAV2 VMO1 VPS37B VSTM1 WDR11 WDR5 WDR81 WDR90 WDR97 WFDC2 WIPI2 WNK4 WNT3 WNT5A WNT7B WWTR1 XPO5 XPO7 YJEFN3 YY1AP1 ZACN ZAN ZAR1 ZC3H18 ZC3H3 ZDHHC11 ZDHHC16 ZDHHC4 ZFAND2A ZFHX3 ZFHX4 ZFP42 ZGLP1 ZHX3 ZIM2 ZKSCAN5 ZNF114 ZNF213 ZNF276 ZNF3 ZNF317 ZNF320 ZNF438 ZNF461 ZNF511 ZNF572 ZNF586 ZNF839 ZNF844 ZPBP2 ZSCAN10 ZSWIM3 ZSWIM8
Column: vdae023_suppl_supplementary_table_s3.xlsx-Top_1000_Genes_By_JSD-DIPG-725

Paper: PMC10926944 (part 3 of 10)
